Paper: PMC6746036
Gene lists read by software from the paper's tables and supplementary files (Rummagene). Names were converted to human gene symbols, whatever the organism studied; row order is not kept.

Column: hs9-3-e181-s004.xlsx-Table-S4_main_cohort-Unnamed_7
Caption: Supplemental Digital Content
Genes (26): ASXL1, BCOR, BCORL1, CBL, CSF3R, DNMT3A, EZH2, IDH1, IDH2, IKZF1, JAK2, KDM6A, KIT, KRAS, NPM1, NRAS, PHF6, PTPN11, RAD21, RUNX1, SF3B1, SRSF2, TET2, TP53, U2AF1, WT1

Column: hs9-3-e181-s004.xlsx-Tabel-S5_validation_cohort-Unnamed_6
Caption: Supplemental Digital Content
Genes (20): BCOR, CBL, DNMT3A, EZH2, FLT3, IDH1, IDH2, JAK3, KIT, KMT2A, NPM1, NRAS, RAD21, RUNX1, SETBP1, SF1, SF3B1, TET2, U2AF1, WT1

Column: hs9-3-e181-s004.xlsx-Tabel-S6_list_of_genes-Unnamed_1
Caption: Supplemental Digital Content
Genes (50): ABL1, ASXL1, ATRX, BCOR, BCORL1, CBL, CBLB, CEBPA, DAXX, DNMT3A, EED, ETV6, EZH2, FLT3, GATA1, GNAS, IDH1, IDH2, IKZF1, JAK1, JAK2, JAK3, KAT6A, KIT, KRAS, MPL, NF1, NPM1, NRAS, PHF6, PRPF40B, PTPN11, RAD21, RB1, RUNX1, SETBP1, SF1, SF3A1, SF3B1, SH2B3, SMC1A, SMC3, STAG2, SUZ12, TET2, TP53, U2AF1, U2AF2, WT1, ZRSR2
